Paper: PMC11882966 (part 1 of 2)
Source: Rummagene, which extracts columns of genes from supplementary tables. Genes are given as human symbols even where the study used another organism, and not in the table's order.

Column: 41398_2025_3294_MOESM2_ESM.xlsx-Table_S9-Table_S9_Significant_TWAS_signals_of_birth_weight_using_multi-tissue_sparse_canonical_correlation_analysis; 41398_2025_3294_MOESM2_ESM.xlsx-Table_S9-Unnamed_1
Genes (189): DNAJB4, DVL2, PARPBP, SND1, GINS4, PSMD5, ADAM17, STX16, LILRB3, CAPN12, ACADVL, GCC1, FDXACB1, GABARAP, NFS1, ANAPC10, SETD2, LPAR1, CFAP68, PCGF6, COG5, TRPC1, UBXN2A, HHEX, MERTK, CA11, CCNL1, PARD6A, KIF11, CDKAL1, ANK1, LEPROT, FKBP1B, OTUD4, NTN5, PLS1, ZBTB26, YWHAQ, SYT11, LIMS1, BCL7B, CRYAB, GNA12, SOX15, ESR1, HNRNPM, GCC2, BAHCC1, NBEAL2, TEAD3, LTO1, TET2, PTCH1, PDPK1, RIT1, PAFAH2, RAB14, CENPF, PFN4, PPFIA3, ZC3H6, ASAP2, LRRC4, KCTD11, ADM, FURIN, IL1RN, ELP5, CLPS, PISD, STRBP, KAT6A, SLC2A4, MYL2, CNNM2, ITGB1BP1, ATP5MK, GJC2, TSEN34, NFATC3, ASGR1, WSB1, WDCP, C1orf50, CRLF3, STAC3, DEPDC5, ALG9, KLHL24, NUCKS1, CALHM2, NUTF2, POLR2A, BAIAP2L2, S1PR5, TIPARP, GON4L, COQ6, TEFM, SOCS5, ARHGEF2, DDX41, DNLZ, TRIM63, GSPT1, GRB10, ZBTB7B, SAMD10, DLG4, BAZ1B, YEATS2, NAB1, TBC1D12, CEP57L1, KLHL18, RASIP1, ZNF469, DCAF16, YBX2, PLIN3, SUPV3L1, DUS2, MAFF, MIER1, BAZ2B, ACAP1, EDNRB, ATAD2B, STAT1, SESN1, TRAF1, CDK6, GPS2, FKBP5, CLDN7, KREMEN1, PLEKHA1, RABGAP1, RSU1, VPS37D, ECHDC1, RPS9, CENPW, NEURL1, FBXW2, L3MBTL3, ZZZ3, SF3B6, PIM3, ITM2B, DCST2, ADAM15, TNNI2, MAPK14, BCAT2, PRXL2A, TLR1, ARF1, EFEMP2, MBOAT7, ZBTB6, TUBB1, GLS, FAM13A, MAPK13, RB1, ADCY5, UBQLN4, CALU, ATXN2, RNPS1, FUT2, KDELR1, E2F3, LAP3, SLC12A4, UBE2L6, FES, ZBTB46, FNDC3A, CTDNEP1, ATP6V1E2, ABCE1, CENPT, PYM1, MRPL55, CCDC12, ITPR2, BRAP

Column: 41398_2025_3294_MOESM2_ESM.xlsx-Table_S10-Table_S10_SMR_analysis_of_global_folding_index_based_on_brain_eQTL_data_for_genes_overlapped_with_TWAS_results; 41398_2025_3294_MOESM2_ESM.xlsx-Table_S10-Unnamed_2; 41398_2025_3294_MOESM2_ESM.xlsx-Table_S11-Table_S11_SMR_analysis_of_global_intrinsic_curvature_index_based_on_brain_eQTL_data_for_genes_overlapped_with_TWAS_results; 41398_2025_3294_MOESM2_ESM.xlsx-Table_S11-Unnamed_2; 41398_2025_3294_MOESM2_ESM.xlsx-Table_S12-Table_S12_SMR_analysis_of_global_local_gyrification_index_based_on_brain_eQTL_data_for_genes_overlapped_with_TWAS_results; and 5 more
Genes (132): KLHL24, TRAF1, POLR2A, NEURL1, ITM2B, ZBTB46, ACADVL, GPS2, GLS, RAB14, MAPK13, BAZ2B, EFEMP2, PRXL2A, MBOAT7, GINS4, SESN1, YBX2, DEPDC5, LRRC4, YWHAQ, RASIP1, CDKAL1, EDNRB, DUS2, LAP3, PLS1, CA11, CLDN7, CDK6, ZBTB26, CALU, ATP5MK, TLR1, OTUD4, FNDC3A, C1orf50, FUT2, DNAJB4, ITGB1BP1, RSU1, PDPK1, UBE2L6, SAMD10, TSEN34, LPAR1, FKBP5, ATP6V1E2, UBQLN4, BCAT2, RABGAP1, DCAF16, ANK1, PTCH1, L3MBTL3, COG5, TRIM63, GNA12, SOCS5, DNLZ, TNNI2, ADAM15, UBXN2A, ITPR2, FAM13A, PISD, CALHM2, ECHDC1, RNPS1, SOX15, WDCP, GCC2, NBEAL2, RPS9, NFS1, YEATS2, COQ6, STAT1, CTDNEP1, GCC1, PARPBP, TRPC1, RB1, MIER1, KDELR1, STRBP, GSPT1, CAPN12, PIM3, MERTK, CENPW, SND1, ASGR1, STAC3, FURIN, CRYAB, NAB1, SUPV3L1, NTN5, PFN4, ESR1, PLIN3, FDXACB1, PSMD5, ADAM17, ZNF469, PAFAH2, LEPROT, LILRB3, CNNM2, ZBTB7B, ADCY5, LIMS1, NFATC3, ASAP2, RIT1, BAIAP2L2, FES, DCST2, ACAP1, ELP5, KREMEN1, PLEKHA1, KCTD11, TUBB1, CEP57L1, PPFIA3, MRPL55, CRLF3, SLC2A4, KAT6A, DLG4

Column: 41398_2025_3294_MOESM2_ESM.xlsx-Table_S15-Unnamed_1; 41398_2025_3294_MOESM2_ESM.xlsx-Table_S15-Unnamed_2
Genes (6): CNNM2, CALHM2, RABGAP1, ATP5MK, CDK6, CENPW

Column: 41398_2025_3294_MOESM2_ESM.xlsx-Table_S17-Table_S17_SMR_analysis_of_global_folding_index_based_on_brain_eQTL_data_for_genes_overlapped_with_S-MultiXcan_results; 41398_2025_3294_MOESM2_ESM.xlsx-Table_S18-Table_S18_SMR_analysis_of_global_intrinsic_curvature_index_based_on_brain_eQTL_data_for_genes_overlapped_with_S-MultiXcan_results; 41398_2025_3294_MOESM2_ESM.xlsx-Table_S19-Table_S19_SMR_analysis_of_global_local_gyrification_index_based_on_brain_eQTL_data_for_genes_overlapped_with_S-MultiXcan_results; 41398_2025_3294_MOESM2_ESM.xlsx-Table_S20-Table_S20_SMR_analysis_of_global_surface_area_based_on_brain_eQTL_data_for_genes_overlapped_with_S-MultiXcan_results; 41398_2025_3294_MOESM2_ESM.xlsx-Table_S21-Table_S21_SMR_analysis_of_global_volume_based_on_brain_eQTL_data_for_genes_overlapped_with_S-MultiXcan_results
Genes (182): CCHCR1, SBF2, RABGAP1, XRN1, GPAT4, TMEM87B, LIPJ, PDIK1L, ELOVL5, ONECUT1, RIT1, EHBP1L1, UHRF1, COMMD7, VTA1, DUS2, TRPC4AP, ESR1, SHBG, ELP5, CDKAL1, KREMEN1, ARMS2, GLS, CNNM2, IFT140, NFKBIL1, IAH1, SLC2A4, NR3C1, TRAF1, EFEMP2, FCGR2A, ANK1, SMIM8, ITGB1BP1, RANBP2, NTN5, PSMB3, KCNJ16, C19orf47, DNMT3B, AS3MT, RPS9, ZBTB46, STRBP, TCEA2, GNA12, SLC45A4, CTDNEP1, CEP57L1, SREBF2, C20orf203, EDNRB, AKT2, PLD3, MED28, COG5, CEBPA, WBP1L, ADRB1, SND1, SHB, FAM228B, YWHAQ, ACADVL, ASGR1, KL, SMPD3, FCGR2B, PPA2, DNAI4, HELLS, ADCY5, SUPV3L1, TRIM13, DLG4, FAM184B, INA, ZBTB7B, EPAS1, JADE2, MIER1, SLC25A37, ZHX3, LRRC45, L3MBTL3, LPAR1, FBLN7, TCF19, LRRC4, CPSF3, AMZ1, CNNM3, ANKS1A, SCAP, IP6K3, ITPR2, TP53I3, GCK, UCKL1, CSNK2B, NFATC3, C22orf31, LILRB3, FURIN, NT5C2, HTRA1, DCST2, PEPD, ACAP1, MICA, PHF23, MBOAT7, OVOL1, SLC2A4RG, DAP3, ADAM15, CCND2, LIME1, UBQLN4, EDEM3, PLCE1, CLDN7, ADAR, FES, ABITRAM, FDXACB1, LILRA6, NOTCH4, TPPP3, JAG1, BAK1, GCC1, OTUD4, SESN1, CABLES1, UBXN2A, KLHL25, YBX2, PSG7, IGF1R, MLXIPL, YKT6, ITM2B, TSEN34, PRXL2A, ADAM17, TH, KLHL24, FZD9, TULP1, FUT2, DCAF16, ZNF512B, PTCH1, PIGF, AMPD3, OR2H2, PLS1, C4B, PFN4, UQCC2, FKBP5, MAMSTR, GPSM1, PSORS1C1, USP17L2, TNNI2, HKDC1, FANCC, HLA-B, MYL7, PLEKHA1, AGPAT1, RCBTB2, PDE7A, PSMD5, HHIP, CENPW, RNPS1, PHF19

Column: 41398_2025_3294_MOESM2_ESM.xlsx-Table_S17-Unnamed_2; 41398_2025_3294_MOESM2_ESM.xlsx-Table_S18-Unnamed_2; 41398_2025_3294_MOESM2_ESM.xlsx-Table_S19-Unnamed_2; 41398_2025_3294_MOESM2_ESM.xlsx-Table_S20-Unnamed_2; 41398_2025_3294_MOESM2_ESM.xlsx-Table_S21-Unnamed_2
Genes (183): UBQLN4, ADCY5, TPPP3, FES, TNNI2, AS3MT, PFN4, RANBP2, CSNK2B, CPSF3, ANKS1A, PLCE1, EDEM3, GCC1, ARMS2, AMZ1, CEP57L1, OR2H2, SLC2A4RG, PPA2, ACAP1, YBX2, RPS9, KLHL25, HTRA1, LPAR1, SBF2, NFATC3, ONECUT1, CDKAL1, SLC45A4, ZBTB46, SREBF2, ITPR2, KCNJ16, EHBP1L1, SMPD3, KREMEN1, CCHCR1, CLDN7, TH, PSMD5, WBP1L, VTA1, ADAM15, FZD9, CCND2, SND1, FKBP5, FDXACB1, NFKBIL1, PLEKHA1, IFT140, PTCH1, CEBPA, MICA, EDNRB, CENPW, TRAF1, LIPJ, CABLES1, ABITRAM, MLXIPL, GNA12, STRBP, ELOVL5, ITGB1BP1, KLHL24, L3MBTL3, IGF1R, SLC2A4, EPAS1, TP53I3, SLC25A37, GPAT4, HKDC1, PIGF, MYL7, ADAR, ADAM17, GCK, PDIK1L, PLD3, C22orf31, UBXN2A, PSORS1C1, ANK1, PHF23, MIER1, RCBTB2, NPEPL1, FANCC, TRIM13, JAG1, INA, FAM228B, MAMSTR, TSEN34, FAM184B, IP6K3, DAP3, DNMT3B, PSMB3, EFEMP2, NTN5, UQCC2, LILRA6, SCAP, COG5, LILRB3, FURIN, BAK1, YKT6, ZBTB7B, DUS2, SESN1, CNNM2, NT5C2, JADE2, HELLS, HHIP, TMEM87B, OVOL1, ESR1, RNPS1, TCF19, TCEA2, PDE7A, CNNM3, DNAI4, PEPD, LIME1, SMIM8, MBOAT7, UHRF1, TRPC4AP, FCGR2B, AKT2, DCST2, NR3C1, GLS, OTUD4, TULP1, RABGAP1, ZNF512B, ADRB1, FBLN7, ACADVL, COMMD7, C4B, IAH1, AGPAT1, YWHAQ, DCAF16, NOTCH4, PHF19, ITM2B, PRXL2A, ASGR1, RIT1, AMPD3, LRRC45, SUPV3L1, LRRC4, HLA-B, UCKL1, C19orf47, GPSM1, ELP5, SHB, FUT2, SHBG, PLS1, FCGR2A, USP17L2, PSG7, CTDNEP1, C20orf203, MED28, XRN1, KL, ZHX3, DLG4

Column: 41398_2025_3294_MOESM2_ESM.xlsx-Table_S22-Unnamed_2
Genes (6): CENPW, RABGAP1, CNNM2, CDK6, COMMD7, DNMT3B

Column: 41398_2025_3294_MOESM2_ESM.xlsx-Table_S22-Unnamed_3
Genes (5): DNMT3B, CENPW, COMMD7, RABGAP1, CNNM2

Column: 41398_2025_3294_MOESM2_ESM.xlsx-Table_S23-Unnamed_1
Genes (1756): BPNT1, GNG8, MRM3, PRPSAP1, BNIP1, YARS2, ACO1, SSH1, CD38, DCUN1D1, TPD52, FBXO22, FAM221A, SH3GL2, AKR7A2, BOLA1, PNOC, THRAP3, CPNE4, SELENBP1, NUDT12, SNX32, NASP, FLAD1, CTSB, TEFM, ABCA5, GFUS, SEPTIN9, PABPC4, ACY3, PLGRKT, EIF2B5, EPDR1, COA1, AK5, YOD1, MXRA7, NAAA, EFNA3, WARS2, ALG8, ABHD10, RDX, MBLAC1, SLC7A8, SYNJ2, CYB5R3, FN3KRP, STAM2, MAN2B2, THUMPD3, FAH, SLC2A11, KCTD5, FSD1, IGSF21, ITM2C, HACL1, LY6H, TATDN3, FAM114A2, THSD7A, ALG1, ASAP3, REEP6, RIDA, ADSS2, PYGB, NARS2, DCAKD, LPA, CAPRIN1, WASHC2C, SLC24A4, ANKLE2, ELP3, DOCK9, CRACDL, CCDC93, MTARC1, MTHFD1, CRYL1, RFT1, NDUFAF1, PRTFDC1, ERAP1, CPLX1, MEAK7, SLC12A6, MGMT, CLCC1, HEXD, STX1A, SORCS1, EEF1AKMT1, NUDT19, ICA1L, ACP1, HACL2, PTGR3, RUFY1, SARDH, SORD, LRIG1, TNS3, SLK, EFL1, NAGK, ARL2BP, PRODH, FAM151B, TMEM143, CXADR, ERLIN1, UQCC2, CZIB, CYP4F11, NDUFA6, SERPINB8, ASL, TAC1, RAB23, ARHGEF25, OXSR1, CHN2, TMED5, NUMB, UQCC6, FAM162B, EFHD2, ACYP1, NFU1, ABHD6, PLPP6, DPY19L1, MSRA, DPH1, COQ9, SLC33A1, NMRK1, SPR, SEMA4D, RAB29, MLEC, DARS2, IGLON5, HBG2, ADH1B, TFG, CISD1, COQ6, ATE1, PFKL, TTYH3, SV2C, SLC25A13, AADAT, TBC1D15, BLMH, LNPK, GRN, LXN, STX17, HHATL, ACAD9, ALG5, COLGALT2, TECPR1, LRP4, MYCBP, CTPS1, HOMER2, P4HB, ATP5PO, DNAJA4, UVRAG, DPCD, UFL1, DNAJC6, IVD, TAMM41, PLD1, TYW5, ZNF622, CNPY2, DGKA, ABHD12, GLRX3, HOGA1, IMPA1, NUDT16, PMPCB, H6PD, KYAT3, SLC7A6, LUZP1, NDUFS1, S100B, ANXA5, MRPL9, APOH, DAAM1, PGAM2, NDUFAF6, VPS50, ANXA6, WIPF1, GMPR, SFXN4, AGPAT5, SULT1A1, PLEKHA6, PGM2L1, MIF, PNP, LYRM2, TRPM3, ACSL1, CPT2, ATP13A1, ALCAM, OSTM1, CAPN2, SDHA, STMN4, SLC39A12, AACS, SRA1, H1-0, LHPP, SNX19, AKAP12, MCUB, AAGAB, LMOD1, TTC38, TKT, ALKBH7, TPRG1L, HSP90B1, UQCR10, PLIN3, CSDC2, HSCB, ACOT11, ACADS, S100A4, C2orf76, PLXND1, MCAT, GFER, MAPRE1, SLC27A2, PLCG1, LRRC8A, RBBP9, ACAA1, HOOK1, PYCR3, CYP7B1, HYI, VPS13A, BTN3A3, BKGD, DYSF, CLYBL, NIPA1, NQO2, GSS, LSM6, TELO2, CNTN2, ALDH1B1, GAK, PLEKHF2, PCK2, GSTP1, NAXD, PACSIN3, ZFYVE1, COA4, IFIT2, OLA1, RAB27B, PDIA3, GDAP1, OMG, VWA7, RIC8A, TMEM38A, PSMB9, NLRX1, NWD2, POMGNT2, SAMHD1, PLEKHG3, ACOT1, SLC25A24, TRIM65, CACNA2D2, SLC17A6, PHYHD1, RELL1, CCS, FABP1, CD53, CDC42BPA, DMAC2L, PLS1, SEC23IP, EPM2A, SFXN5, MRPL1, CARHSP1, NEK4, PPP2R2A, GNAQ, TPD52L1, ADSL, PTPMT1, GSKIP, TXNDC17, ALDH18A1, RNH1, PIGBOS1, CADPS2, PLEKHO2, COMTD1, PAM, MICAL1, HDHD3, PACS1, GSTM3, AUH, PCNT, HSD17B11, CAST, SDR39U1, UROS, OPALIN, PAFAH1B2, UBQLN4, DHTKD1, ZDHHC20, PCP4L1, CDK18, GCLM, COX17, UAP1L1, TBCB, ABCG2, MTIF2, RCAN1, ECI1, BID, DIP2B, HSDL2, LMCD1, DLG1, CYP4X1, FUCA1, GPC5, ANO6, EFEMP1, KCTD8, RFK, CPVL, SLC13A5, COQ7, RINT1, ARHGAP44, DAB2IP, ESD, EEFSEC, MRI1, CWF19L1, EML1, TSLIG3C, ESYT2, PLCB1, PNKD, CNNM2, GSTM5, C19orf53, COX7A2L, PSMB4, RHOT2, STX8, MYOM2, NIPSNAP1, DNAAF9, OPA3, FTSJ3, AKR1B1, C3orf18, CCDC136, SIK3, PRKCD, TMEM120A, EARS2, NCAM2, VAT1L, IDH2, ASPH, SH3BGRL3, SRPRA, LYN, SYNPR, COX15, MFF, ANO3, PTPA, INPP5D, PLOD2, WDR48, PARL, TBC1D13, RIPK2, ALDH9A1, OCLN, SGTB, NID2, GRWD1, SYN3, THNSL2, CFAP410, RPL13, AMZ2, GGCT, MYORG, SDF4, SLC20A2, LMAN2, INPP4B, ATAD1, PLXNA1, CRYZL1, RABEPK, PLCD3, RAB3C, DIP2A, GALM, LYPLA2, ARB2A, APIP, PRDX1, DECR2, ADCY9, CD82, ADPGK, ADAM10, PLEKHA2, PRORP, PAK1, LYSMD1, NEK1, PEX6, PCYOX1L, FBXO6, NHLRC2, TDRKH, NDUFAF5, FAM120B, PNPO, MOXD1, MEGF9, ISLR2, TIMM9, NNT, INPP1, JAM2, HNMT, PPA1, MOCS1, ADGRG1, ALDH4A1, VASN, TTLL12, RDH11, LIPT2, DLD, MACF1, NSF, ARHGAP21, AFG1L, CYBC1, L3HYPDH, STK39, SPRYD4, MERTK, TMEM127, NRSN1, RAB5B, GLUD1, FNDC3A, NT5C3B, ACP6, RPA3, RAB3IP, RAPGEF3, APRT, MECR, MRS2, C9orf78, PNMA8B, SLC6A17, CPT1C, SGSH, RBP1, AARS2, SQOR, MTPAP, CYBRD1, TPBG, MPZ, PHGDH, PI16, PIP4K2A, THTPA, MCEE, NUDT14, GSTO1, DHRS7, MPI, SWAP70, CAMKK2, TARS1, LACTB, ITGAM, ERO1A, TSPAN15, FAM185A, CCDC92, SOD3, ACE, S100A1, OXNAD1, SMCR8, PLA2G4C, VSTM2A, TMCC3, DPYSL4, PIH1D1, NT5C2, HSP90AB1, STXBP6, NUDT2, DCPS, MLYCD, PIK3CD, THEM4, AKR1A1, PDLIM4, VAMP1, DGUOK, PCYOX1, AP3B2, LRPPRC, TMTC4, SLC25A15, PTGR1, TMEM177, UGT1A6, QPCT, RMDN3, CBR3, LEMD2, RNPEP, IQSEC3, ADSS1, CAMLG, HMGCL, CPPED1, SYNE1, FRRS1L, ARSB, ALDH2, MTHFS, NME1, CRYBG3, GSTZ1, KCTD21, HINT3, PUSL1, SCRN2, GSTM1, PLCD1, PON1, FOXRED1, MTMR7, CAPG, ERAP2, GPSM1, PPIL1, ATG2B, FHIP2B, VAPB, CA8, BHMT, IQSEC1, PGM3, ACADSB, STEAP2, ODR4, TSPAN14, PAPLN, TSPAN2, CD2AP, BPHL, GMPS, RAPH1, ACTN1, WDFY1, MKRN2, BCAN, GRAMD2B, WBP2, AKR1C1, NFAT5, VPS36, TM7SF2, OPA1, GMFB, GSDME, FCSK, TMEM266, TRAP1, PACSIN2, MPST, NT5C, NIPSNAP3B, RRM1, ARMC10, ANXA3, ALG11, MCCC1, GABRB1, HLA-DRB1, KIF21B, EIF2B3, SNAP91, SLC41A3, CARS1, MIX23, ENTPD2, PPCDC, GDE1, BLTP3A, GFM1, CLGN, SLC14A1, LZTFL1, SUSD5, FAAH, CPNE8, ICA1, SFXN3, TTL, TXNRD3, PARP10, EPHB2, CAB39L, STAT6, LIMK1, SNX16, MTHFD1L, YES1, MRAS, SRI, NT5E, RAF1, CRPPA, GAMT, AIFM3, TBC1D1, RRP12, PTRH1, CORO2A, NMNAT3, MYO18A, PNPLA7, ORC4, PREX1, CORO7, ARL6IP5, FSCN1, ENPP4, STX2, ETFB, RAB3GAP2, LNPEP, CASP9, INPP4A, KCNAB2, LARS1, DGKQ, DPYSL5, TPMT, SEC23A, CCDC6, ALKBH4, CTNNAL1, AAMDC, SMUG1, TANGO2, SDHAF4, SCAMP5, TPD52L2, AP4E1, NFXL1, NMRAL1, GM2A, BLTP3B, MBOAT7, GOPC, TMED8, GOLGA3, MAP1S, LLGL1, TFB1M, FRMD5, PITRM1, AP2A2, FOCAD, NECTIN1, B3GAT3, PRKN, ZC3HAV1, FARS2, FASTKD5, LPCAT2, HTR1A, DDAH2, CRTAC1, CD200, GAN, TIMCC, XYLB, ISYNA1, CMBL, TMCC2, SYNM, DDAH1, RANBP6, PLEKHM2, PYROXD1, LONP1, MTRR, PDPR, EHD1, EMILIN2, NAP1L4, FAHD1, PPP2R5B, CAMK2G, SAMM50, KATNAL1, DUSP19, TRPM4, AMPH, GDPD1, LMBRD1, SHD, RAB37, EHD4, C2orf69, DIAPH1, CPNE1, ACSF2, QDPR, BLVRA, IDUA, PLSCR1, TOM1L2, TGOLN2, TTC5, CNTNAP3, MPPED2, HACD2, CDH6, TESC, B3GLCT, SH3PXD2B, PACSIN1, HEBP2, MMAB, GYS1, HINT2, CPM, NOS1, ALAD, GOT2, QPRT, GFM2, PPIH, NDUFB9, HRAS, ARHGAP32, PPP1R3G, LSS, CNDP2, KCTD10, RCN1, EIF2A, SNAP47, SNCG, CD14, TSPAN9, TAB1, AKR7A3, YWHAB, GNB1, TIPRL, PSAT1, TPP2, PLCXD3, WARS1, SLC16A7, LYRM4, PGGT1B, LMO7, UROD, TMEM109, ATP1B3, COQ5, RETREG2, CYB5R2, NHERF2, DEPDC5, KSR1, TRIM25, ABCB8, TMEM230, PAM16, TRAF6, TMEM94, PLSCR4, SIRPA, KLHL3, APOL2, EPHX1, CHRM3, HEXB, DNAAF10, NAPA, DUS2, WDR41, PCYT1A, GLO1, POGLUT3, UFSP2, PPID, CHKB, NSUN2, C2CD2L, ACAD8, TBC1D10A, ADHFE1, FECH, TMEM70, UNC45A, PANK4, CNTN5, ACLY, SLC25A10, CST3, TK2, PTPN18, FLOT2, SVIP, PSPH, MAP1LC3B, KYAT1, DUSP3, KCNJ9, HBS1L, TIMM21, GPR180, SERAC1, TMEM150C, NDUFB2, DEPTOR, DECR1, DBR1, ACSF3, ALDH5A1, HIBCH, ARNT2, FPGT, SURF1, AARS1, TDRD7, GART, EML2, CTNND1, CCDC91, CEMIP2, LMAN1, ZC2HC1A, PPP3CC, HIBADH, AFDN, ULK3, DHRS4, ANO5, PEPD, KBTBD3, DNAJC10, PAAF1, BBOX1, RELCH, CRAT, SUCLG1, WDSUB1, TPPP3, SNX6, LYPLAL1, SCRG1, NT5C3A, RAB3B, TP53I3, PDE4C, STAMBP, GPD1L, DLGAP2, SCP2, MGST1, OSBP2, DGLUCY, SLC25A19, RTF2, FAM234A, PLEKHB1, HMGCLL1, CPS1, TATDN1, FAS, PSMG1, CLIP2, RWDD2B, SEC24C, MBLAC2, INPP5E, PPTC7, DBNL, STBD1, DPP10, ME3, ABCB9, CES1, TEX264, CLPP, RASA2, MMAA, FAM177A1, MON1B, NIPSNAP2, TRAPPC5, ORAI2, SIRT5, GSTM2, FXN, CAMK2D, PGD, SCFD1, TARS3, TSPO, GFRA1, FAM131B, SRSF9, SACM1L, CTU2, SKIC2, RILPL1, SERPINB9, STON2, SUSD2, GPX1, RMDN1, NUAK1, ACOT8, DOCK7, ETFA, ANGEL1, KIFBP, PDF, PPOX, TBCD, VKORC1, FLNB, PDK2, TMA7, RALB, GLB1, FOLH1, BDH2, SCLY, IGFBP2, LYRM9, LIG3, CARMIL1, GNAZ, RAB8B, ARHGAP12, LAMC1, FAIM2, WIPI1, FLCN, FBP1, HADH, BLOC1S2, CALB2, DISP2, SH3BGRL2, TRMT61B, DCUN1D2, CRK, DHODH, FDPS, GALC, PANX1, CGREF1, COG6, PDLIM5, PIP5KL1, ERC1, HDDC3, TBC1D9B, ACAP2, DIS3L2, PLXNA2, LRRC40, PISD, BORCS7, SNX1, MRPL39, PLIN4, GALT, HDHD5, CBR1, TMEM51, PSMD9, NDUFAF2, PFAS, NUDT6, TMEM106B, LRRFIP1, PHF3, HTATIP2, AGPS, CALCOCO1, OSCP1, DGKG, HDGF, QNG1, SARS1, AK4, ADH5, ECM1, EPG5, AVEN, GGH, CMC2, CTSZ, MRE11, TIMM44, TAGLN3, PAK4, IST1, BCKDHA, HINT1, TBCC, ZMPSTE24, CYB5R1, DTYMK, TAPT1, CFHR1, MAPK10, CHORDC1, ETFDH, CHI3L1, SCN4B, NME2, ASAP2, STARD5, PARS2, ANPEP, SUMF2, ADCY3, ROBO1, CACNA2D3, PPP1R14C, SIRAL1, ARMC6, ITPA, AKR1C3, L2HGDH, COA7, SIRT3, TRPT1, ECH1, EOGT, NOPCHAP1, TRAPPC12, SLC25A22, ELAPOR1, TRIM4, PDLIM2, PRKCB, SCGN, ISOC1, NIT2, HEMK2, LIAS, HEBP1, HIP1R, CPOX, HMBS, SLC25A29, PGM1, MTARC2, HSD17B4, RAB5A, PFKP, STOM, GPR37L1, TNC, TSTD1, SNUPN, LGALS3, DPP3, RRM2B, DCXR, GANAB, PTPRJ, TREX1, ABCG1, MADD, TMEM175, CCM2, PPL, HCLS1, PYGM, RAB24, ECI2, DHRS7B, LPIN1, TMEM231, GDI2, TPP1, ARMC9, RHBDF1, CA4, ENPP6, MPP7, TMEM229A, FAF1, CTSD, CPT1A, NRIP2, DDX18, FARP2, GBA2, FUCA2, COA6, EFR3A, MICU1, RMND1, EPB41L2, HARS2, SCCPDH, LRP1B, SLC5A6, SPATA20, ITGA6, SLC44A2, CALU, MESD, PTK2B, RDH13, SNX5, LACTB2, MAP6, RASGRF1, GDAP2, EVI5L, CDS2, VIPAS39, FSD1L, NANS, GCA, AP5M1, GNB1L, MLF1, USP8, LIN7A, FER, MAN2C1, PRMT3, DHRS1, MRPS27, TUBA4A, MRPL10, KIAA1549, CAMKK1, NIF3L1, GMPPB, PREP, PIP5K1B, FLNC, PSEN1, RGS6, HDDC2, QTMAN, PPAT, GUF1, ISLR, VPS4A, ACOT13, AQP11, DPP7, KRR1, ANKRD36C, IDH1, CCZ1B, SCRN3, NOP9, ASAH1, ADD1, PDCD6IP, THG1L, SEPTIN3, ROCK2, EMB, GNPDA1, AS3MT, NT5DC3, RPE, PRDX3, NT5C1A, NQO1, EGFR, PLEKHA1, GDPGP1, FARP1, SBF1, NTM, HSD17B7, RNF141, DIPK1A, ECHDC1, EXOG, LIMS1, AMACR, GSTT2B, COMT, ARPIN, XRCC6, SCRN1, CANX, COX20, NUBPL, RPAP1, DUT, FDX2, SUCLG2, OSBPL11, ALDH16A1, PIN1, CDC16, DNAJC11, SAMD4A, CD109, MOGS, MTRF1L, PPA2, GLRA3, CTSH, ADK, IAH1, NUDT5, RIPOR1, EPN2, ACOX3, RCHY1, ATL3, SPAG7, ANXA2, PGAM5, NADK2, UBE2F, NUP210, D2HGDH, THOP1, MTAP, SEC23B, COX11, TXN, NKIRAS1, ELP1, ABCB6, ALDH7A1, BDH1, TAX1BP3, VWA5A, ACAA2, SLC25A12, SGIP1, POGLUT1, PDE1A, NFX1, UPF3A, ADO, PDE1B, UMPS, CDC42BPB, ANKRD16, NUDCD3, CCDC90B, VWA8, SLC25A32, CAT, SLC16A1, ATG7, TRPV2, ATP13A2, LETMD1, ABHD11, HSD17B12, CDS1, DNAL1, ARL2, GSTM4, ELP2, SNX15, STXBP5L, TST, MGARP, SLC4A8, ERCC2, CAMK1G, GAS2L1, AGL, RTN3, NCEH1, NAA80, ASPHD1, ARAP2, SAT2, CA14, MIPEP, UBE3B, SLC15A2, DUSP23, SAA2, COQ3, AK3, POR, ACADVL, CRYZ, GCDH, NAXE, SRR, PDXK, MMS19, C5orf22, PON2, RHPN2, CHMP1A, GIMAP4, PMM2, FASTKD4, LIME1, FBLN7, MAPDA, ENDOD1, THBS4, MDH2, ACOT7, CRELD2, MPZL1, MISO1, NUB1, KCNK15, ARSA, DCAF6, PRKCA, RASA4B, PRKG1, WASHC4, ME1, HAGH, JMJD7, EXOC6, CCDC127, MX1, SSBP1, DCTD, ENDOG, GGA3, FAM171A1, CHCHD6, IFT27, WWOX, PGM2, TXNRD1, HARS1, ISOC2, TMEM132A, DOC2A, ETNPPL, PBLD, OSGEP, SEPTIN4, NUDCD2, NUDCD1, APMAP, SERGEF, AGPAT3, HLA-B, PPIL3, TXNL4A, DENND4C, COG7, NIT1, PPM1F, RABEP1, GRHPR, SORBS3, EPHX2, LCMT1, PDK1, GLRX5, SLC1A4, TXNDC5, LRRC57, SSTR2, PENK, UCHL3, CERS4, CRYM, SLC6A7, TMEM65, MSTO1, TMEM179B, LANCL1, DCPH1, FYCO1, PDIA4, ALDH1A3, EPS8, UCKL1, FDXR, PLCB3, GLS, MFSD11, CDH19, SLC7A6OS, MON1A, MVD, UGDH, CHMP3, CTSF, SPARCL1, NOSTRIN, MDP1, TTC19, SMCHD1, RHOQ, ADPRHL1, ACADM, DNM3, NAV1, RASA1, ANXA11, SHPK, MAP1LC3A, CPNE3, SNX25, PVR, NENF, FGGY, IFIT5, IQGAP1, METTL26, DNLZ, DNM1, MICAL3, NXN, PFKM, GPX4, DBT, NAPRT, PANK2, ABCC8, PDE2A, MTNAP1, STING1, MYH14, IRAG1, MTERF4, NUCB2, TMEM33, UBXN2B, GGPS1, WIPF3, HDHD2, HACD3, GRID1, SLC2A5, RSU1, CSE1L, SND1, CBR4, ECHS1, PLCL1, BCAT1, SKIC8, ACTN2, FABP3, TBC1D4, TMEM43, TAOK3, BAIAP3, ATAD3A, PTGR2, ENO1, PDXDC1, UBA2, NUDT15, MCTP1, COPS7B, ALPL, TMEM141, AP3D1, XRCC1, NRP1, KHK, CORO1C, EIF4E3, SARM1, CENPV, RAB8A, PIK3IP1, ACTR1B, PTGES, CNPY4, DDHD1, PPP1R16A, TNFAIP2, NECAB2, EFCAB7, IBA57, SHMT1, PCMT1, PAG1, TUBA8, PSMF1, ACAD11, ART3, CCDC25, RRAS2, RCSD1, IRAG2, CARS2, ARHGEF37, ASS1, GLRX, FTO, GREM2, NRP2, FN3K, TMEM245, DSTYK, VWA1, SYNPO2, PGS1, MMUT, HSPA13, PTER, KALRN, PTGFRN, PKIB, TBC1D5, LGALS8, MSMO1, IDH3A, CLN5, C2CD2, RUVBL1, REXO2, ITGA1, ABCA8, SELENOO, SNPH, TECPR2, GCSH, RPA2, MELTF, CHMP4A, ACBD5, STRN, GUCY1A1, CDA, HTT, MTFMT, SMIM12, EIF2AK4, FAIM, GPNMB, EVI5, EML4, BTN2A1, GNA12, CD274, MANF, ANKRD29, SDSL, GAA, DTNBP1, CTBS, CYSTM1, ARHGEF10, SPRED1, VPS13C, GPRIN3, AMPD3, SKIC3, PAWR, ATP23, PLD2, WDR17, BORCS5, DNAJB1, CARM1, RIGI, MAP2K2, SLC30A9, QRSL1, CAPN5, ARL3, CHL1, FARSB, NME7, C15orf40, MTHFR, HAAO, LCLAT1, AAK1, GTF3C3, LRPAP1, CDH13, NAPB, STX4, ATIC, TMEM25, FKBP1A, EXOC6B, BLVRB, RANGAP1, RLBP1, MIMS2, RARRES2, CEP41, CHGB, CLPB, TBC1D22A, CDC37L1, ANKMY2, RASAL1, SCYL1, ARHGAP25, ABCF3, NPM2, DCK, NTPCR, SYTL2, ETHE1, ACSS3, RWDD1, STAU1, SESTD1, EGLN1, TRMT11, IDNK, BCL2L13, DAGLB, TYK2, SEC14L2, PAICS, CISD2, PGP, PTPRA, TRAF3, SIDT1, ETFRF1, ASRGL1, RPS9, RECQL, RAD23B, RIOX2, ATG4B, GCAT, ALDH6A1, MKRN1, PSMD5, GOSR2, DDT, RAB40C, MYO6, CYB561, TFAM, LARS2, FNBP1, IGFBP7, GTPBP10, PEBP1, ADI1, RETSAT, DCC, LSP1, ACOT4, CCDC32, LDAH, ACSS1, S100A13, IQCB1, SARS2, CMPK1, CACNA2D1, STX6, OXLD1, SBF2, APPL2, MTG2, BCS1L, CAND2, ADA, TRNT1, CSTB, ACAT2, RABGGTB, GPT, TSFM, ADCK1, C1QBP, LYZ, SENP8, CPNE2, FAHD2B, NCOA7, P2RX7, HLCS, PPP2R5C, ERICH5
